Gene lists read by software from the paper's tables and supplementary files (Rummagene). Names were converted to human gene symbols, whatever the organism studied; row order is not kept.

Genes (8): FOXM1, HK2, LDHA, PDK1, PDK2, PDK3, PDK4, SLC2A1
Column: JCMM-26-3783-s001.docx-0-Supplementary_Table_1_The_primers_for_PCR
Caption: using the 2−ΔΔCt method. The primer sequences used for PCR are provided in Table **S1**  Table S1‐S3  Click here for additional data file

Paper: PMC9258706
